Paper: PMC13299592 (part 1 of 4)
Gene lists read by software from the paper's tables and supplementary files (Rummagene). Names were converted to human gene symbols, whatever the organism studied; row order is not kept.

Column: elife-108128-supp1.xlsx-HEK293-Gene_names; elife-108128-supp1.xlsx-HEK293-Gene_names
Genes (2358): AAR2 AARS1 AASS ABCB1 ABCB7 ABCD3 ABCD4 ABCE1 ABCF1 ABCF2 ABCF3 ABHD10 ABHD14B ABHD17B ABLIM1 ABT1 ACAA1 ACAA2 ACACA ACAD10 ACADS ACAT1 ACAT2 ACBD3 ACBD5 ACIN1 ACLY ACO1 ACO2 ACOT9 ACP1 ACP2 ACP6 ACSF3 ACSL3 ACSL4 ACTBL2 ACTC1 ACTL6A ACTN1 ACTN4 ACTR10 ACTR2 ACTR3 ACTR8 ADAR ADD1 ADD3 ADH5 ADI1 ADIPOR1 ADISSP ADK ADNP ADSL ADSS2 AFDN AFG2A AFG2B AFG3L2 AFTPH AGK AGL AGPAT5 AGPS AHCY AHCYL1 AHCYL2 AHNAK AHNAK2 AHSA1 AIFM1 AIG1 AIMP1 AIMP2 AK1 AK2 AK4 AKAP1 AKAP12 AKAP13 AKAP17A AKAP8 AKAP8L AKR1A1 AKR1B1 AKT2 ALDH18A1 ALDH1A2 ALDH1B1 ALDH5A1 ALDH6A1 ALDH7A1 ALDOA ALG10 ALG11 ALG5 ALG9 ALKBH4 ALYREF ANAPC5 ANAPC7 ANK2 ANK3 ANKFY1 ANKHD1 ANKLE2 ANKMY2 ANKRD40 ANKRD52 ANKS1A ANXA1 AP1B1 AP1G1 AP1M1 AP1S1 AP2A1 AP2A2 AP2B1 AP2M1 AP3B1 AP3D1 AP3M1 APBB1 APIP APLP2 APOBEC3C APOO APPL1 APRT AQR ARAF ARAP1 ARCN1 ARF5 ARFGEF3 ARFIP1 ARHGAP12 ARHGAP17 ARHGAP5 ARHGDIA ARHGEF10 ARHGEF12 ARHGEF2 ARID1A ARID1B ARID2 ARID5B ARL6IP5 ARMC6 ARMCX3 ARNT ARPC1B ARPC2 ARPC5 ARPIN ASAP1 ASCC2 ASH1L ASNS ASPH ASPM ASXL1 ATAD2 ATAD2B ATE1 ATF2 ATG101 ATG13 ATG3 ATG4B ATG7 ATG9A ATIC ATL3 ATP13A1 ATP13A3 ATP1A1 ATP1B3 ATP2A2 ATP2B1 ATP2B4 ATP5F1A ATP5F1B ATP5MF ATP5PD ATP6V0C ATP6V1A ATP6V1B2 ATPAF1 ATRX ATXN2 ATXN2L BABAM1 BACC1 BAG3 BAG6 BAHD1 BAIAP2 BAIAP2L1 BAK1 BANF1 BAP1 BAZ1A BAZ1B BAZ2A BCAP31 BCAS2 BCAS3 BCAT1 BCAT2 BCCIP BCKDHA BCKDK BCL7C BCL9L BCLAF1 BCOR BCR BEX3 BICRA BIRC6 BKGD BLMH BLOC1S5 BLVRA BLVRB BMS1 BOD1L1 BOP1 BORCS6 BORCS8 BPTF BRAT1 BRD1 BRD2 BRD3 BRD4 BRIX1 BRWD3 BTAF1 BTF3 BTF3L4 BTN2A1 BUB1 BUB1B BYSL C12orf43 C17orf75 C19orf47 C1GALT1C1 C1QBP C2CD2 C5orf22 C5orf24 C8orf33 CA2 CAAP1 CABIN1 CAD CADM1 CALR CAMK1 CAMK2G CAMLG CAMSAP3 CAND1 CAND2 CANX CAP1 CAPN2 CAPRIN1 CAPZA1 CAPZB CARM1 CARMIL1 CAST CAT CBL CBLB CBLL1 CBS CBX3 CC2D1A CCAR1 CCAR2 CCDC22 CCDC47 CCDC50 CCDC6 CCDC97 CCNB1 CCNC CCNH CCNT1 CCSER2 CCT2 CCT3 CCT4 CCT5 CCT6A CCT7 CCT8 CDC16 CDC20 CDC37 CDC40 CDC42BPB CDC73 CDCA2 CDCA7 CDCA8 CDH2 CDK1 CDK2 CDK2AP1 CDK4 CDK5 CDK5RAP1 CDK5RAP3 CDK6 CDKN2A CDT1 CDV3 CEBPZ CELF1 CELF2 CENPF CENPV CEP152 CEP164 CEPT1 CERT1 CFAP43 CGN CHAF1A CHD3 CHD4 CHD7 CHERP CHLSN CHMP3 CHN1 CHORDC1 CHPF2 CHTF18 CHUK CKAP5 CKB CKMT1A CKS1B CKS2 CLASP1 CLASP2 CLCC1 CLCN2 CLCN3 CLIC1 CLIC4 CLK3 CLPTM1 CLPX CLTC CLUH CMC2 CMTR1 CNDP2 CNIH4 CNN3 CNNM2 CNOT1 CNOT10 CNOT3 CNP CNPY3 CNTN1 COASY COBLL1 COG2 COG3 COG7 COG8 COL2A1 COL4A1 COL4A2 COLEC12 COLGALT1 COMMD2 COMMD4 COMT COMTD1 COPA COPB1 COPB2 COPG1 COPG2 COPS2 COPS3 COPS8 COPS9 CORO1B CORO1C COX4I1 COX5B COX6A1 COX6B1 CPD CPE CPNE1 CPOX CPSF1 CPSF2 CPSF3 CPSF4 CPVL CRADD CRBN CREB1 CREBBP CRKL CRTAP CRTC1 CRYBG3 CRYZ CS CSDE1 CSE1L CSK CSNK1D CSNK2A2 CSNK2B CST3 CSTB CSTF2 CSTF2T CSTF3 CTBP2 CTCF CTDP1 CTNNA1 CTNNB1 CTNND1 CTPS1 CTPS2 CTR9 CTSA CTSC CTSD CTTN CUEDC2 CUL1 CUL2 CUL3 CUL5 CUTA CUTC CUX1 CXADR CYB5R1 CYB5R3 CYB5R4 CYC1 CYCS CYP51A1 DAAM1 DACH1 DARS1 DAXX DBI DBR1 DCAF13 DCP1A DCTD DCTN1 DCTPP1 DCUN1D5 DDAH1 DDB1 DDX1 DDX17 DDX18 DDX21 DDX23 DDX27 DDX39A DDX39B DDX3X DDX41 DDX42 DDX46 DDX5 DDX52 DDX55 DDX56 DDX59 DDX6 DEK DERL1 DESI1 DHCR24 DHFR DHRS3 DHTKD1 DHX15 DHX16 DHX29 DHX30 DHX35 DHX36 DHX38 DHX8 DHX9 DIAPH3 DIDO1 DIMT1 DIS3 DKC1 DLAT DLD DLG1 DNAAF10 DNAAF5 DNAJA1 DNAJB11 DNAJC1 DNAJC10 DNAJC12 DNAJC7 DNLZ DNM1 DNM1L DNM2 DNMT1 DNMT3A DNMT3B DNPEP DOCK1 DOCK11 DOCK7 DPH7 DPM1 DPY19L1 DPY19L4 DPY30 DPYSL2 DPYSL3 DPYSL5 DRG1 DROSHA DSG2 DSP DST DSTN DTNA DUSP14 DUT DVL2 DYNC1H1 DYNC1I2 DYNC1LI2 DYRK1B DZIP3 EAF1 EARS2 EBP ECE1 ECH1 ECI1 ECPAS ECSIT EDC3 EDC4 EDRF1 EEF1A1 EEF1A2 EEF1B2 EEF1D EEF1G EEF2 EFTUD2 EHBP1 EHD1 EHMT2 EID1 EIF2A EIF2AK2 EIF2B1 EIF2B3 EIF2B4 EIF2S2 EIF3A EIF3B EIF3D EIF3E EIF3G EIF3J EIF3M EIF4A1 EIF4A2 EIF4A3 EIF4E2 EIF4EBP1 EIF4G1 EIF4G2 EIF4H EIF5B ELAC2 ELAVL1 ELF1 ELMO1 ELOA ELOB ELOC ELP1 ELP3 EMD EMG1 EML2 EML3 EML4 EMSY ENAH ENO1 ENO2 ENOSF1 ENPEP ENPP4 ENSA EP300 EPB41 EPB41L2 EPB41L3 EPB41L4A EPHA3 EPHA7 EPN1 EPPK1 EPRS1 EPS15L1 ERBIN ERCC4 ERGIC1 ERLIN2 ERN1 ERO1A ERP29 ESS2 ESYT1 ESYT2 ETFA ETFB ETFDH ETHE1 EWSR1 EXOC1 EXOC7 EXOC8 EXOSC10 EXOSC2 EXOSC3 EXOSC8 EXPH5 EXT1 EXT2 FABP5 FADS1 FAF1 FAM117B FAM13A FAM169A FAM193A FANCB FANCI FARSA FASN FASTKD2 FASTKD3 FASTKD5 FAT4 FBL FBLL1 FBN2 FBRS FBXL18 FBXL19 FBXO11 FBXO21 FBXO3 FDPS FDXR FECH FEN1 FER FH FHIP2A FHOD1 FIG4 FIGNL1 FIP1L1 FKBP10 FKBP4 FKBP5 FKBP8 FLAD1 FLII FLNA FLNB FLYWCH2 FNDC3A FNDC3B FOXC1 FOXK1 FOXO3 FSD1 FTO FTSJ3 FUBP1 FUBP3 FUCA1 FUS FYN FYTTD1 G3BP1 G3BP2 G6PD GAA GABPB1 GALK1 GALNS GALNT2 GAMT GAN GANAB GAPDH GAPVD1 GART GATAD2A GATAD2B GATC GATD1 GBA1 GBF1 GCAT GCDH GCFC2 GCN1 GCSH GDI1 GDI2 GET3 GFER GFM1 GFM2 GGA2 GGH GHDC GIGYF2 GINS2 GINS3 GIPC1 GIT1 GIT2 GLCE GLDC GLO1 GLRX3 GLS GLT8D2 GLYR1 GMFB GMPR2 GMPS GNL2 GNL3 GNS GOLGA7 GOLGB1 GOPC GOSR1 GOT1 GOT2 GPATCH2 GPATCH8 GPC3 GPHN GPI GPKOW GPN3 GPR50 GPRC5B GPSM1 GPT2 GPX4 GRB2 GRHPR GRSF1 GRWD1 GSPT1 GSR GSS GSTCD GSTK1 GSTO1 GSTP1 GTF2E1 GTF2I GTF3C1 GTF3C2 GTF3C3 GTF3C4 GTPBP1 GTPBP4 GTPBP6 GTSE1 GUK1 GULP1 H1-10 H1-2 H2BC26 HACD3 HACE1 HACL1 HACL2 HADH HADHA HAGH HBS1L HCCS HCFC1 HDAC1 HDAC2 HDAC3 HDAC4 HDAC6 HDGF HDHD2 HDHD5 HDLBP HEATR1 HEATR6 HEBP1 HECTD1 HECW2 HELLS HELZ HERC2 HEXA HGS HIBADH HIGD2A HIKESHI HIRA HLTF HM13 HMBS HMGCS1 HMOX2 HNRNPA1 HNRNPA2B1 HNRNPA3 HNRNPAB HNRNPC HNRNPD HNRNPDL HNRNPF HNRNPH1 HNRNPH2 HNRNPH3 HNRNPK HNRNPL HNRNPM HNRNPR HNRNPU HNRNPUL2 HP1BP3 HPF1 HPS3 HPS6 HSD17B10 HSD17B12 HSD17B4 HSDL2 HSF1 HSP90AA1 HSP90AB1 HSP90B1 HSPA2 HSPA4 HSPA4L HSPA5 HSPA8 HSPA9 HSPB1 HSPBP1 HSPD1 HSPH1 HTT HUWE1 HYI HYOU1 IARS1 IARS2 IBTK ICA1L ICE2 ID4 IDE IDH3A IDH3B IDH3G IFITM1 IFITM3 IFRD1 IGBP1 IGF1R IGF2BP3 IK IKBKB IL6ST ILF2 ILF3 ILK IMMT IMPDH1 INCENP INF2 INO80E INPP4A INPP4B INPP5A INPPL1 INTS1 INTS11 INTS13 INTS14 INTS2 INTS8 INTS9 IPMK IPO11 IPO4 IPO5 IPO7 IPO8 IPO9 IQGAP1 IRAK1 IREB2 IRF2BP1 IRF2BP2 IRF3 IRGQ IRS2 ISOC1 ISOC2 IST1 ISYNA1 ITGA2 ITGA6 ITGAV ITGB1 ITGB3BP ITPR1 ITPR3 ITPRID2 JMJD6 JPH1 JPT1 JUN JUND JUP KANSL3 KARS1 KAT2A KATNA1 KCTD18 KCTD3 KCTD9 KDM1A KDM3B KDM4A KDM5A KDM5C KDM6B KEAP1 KHDC4 KHDRBS1 KHDRBS3 KHSRP KIAA0930 KIAA1191 KIAA1217 KIAA1671 KIF11 KIF14 KIF20A KIF22 KIF23 KIF2A KIF2C KIF5B KIFBP KIR2DL1 KLF3 KLHL21 KLHL42 KLHL7 KMT2A KMT2D KPNA2 KPNB1 LAGE3 LAMA3 LAP3 LAPTM4A LARP1 LARP4 LARP4B LARP6 LARP7 LARS1 LARS2 LAS1L LASP1 LBR LCMT1 LCP1 LDB1 LDHA LDHB LEMD2 LEMD3 LENG8 LETM1 LGALS3BP LIG1 LIG3 LIMA1 LIN7C LIN9 LLGL1 LLPH LMAN1 LMAN2 LMF2 LMNA LMNB1 LMNB2 LMO7 LONP1 LONP2 LPCAT2 LPP LRBA LRPAP1 LRPPRC LRRC40 LRRC41 LRRC42 LRRC59 LRRC8C LRRC8D LRRC8E LRRFIP1 LRSAM1 LSM14A LSM14B LSM2 LSM3 LSM4 LTA4H LUC7L2 LUC7L3 LYN LYPLA2 M6PR MACF1 MACIR MACROH2A2 MAD2L2 MAEA MAML1 MAN2A1 MANEA MAP1A MAP1B MAP2K3 MAP2K4 MAP2K6 MAP3K4 MAP4 MAP4K4 MAP7D1 MAP7D2 MAPK1 MAPK3 MAPKAP1 MAPKAPK2 MARCKS MARCKSL1 MARK2 MARK3 MASTL MATK MAVS MAZ MBD1 MBNL1 MBOAT7 MCAM MCAT MCCC1 MCCC2 MCM2 MCM3 MCM4 MCM6 MCM7 MCMBP MCTS1 MDC1 MDH1 MDH2 MDN1 ME1 ME2 MEAK7 MECR MED1 MED14 MED15 MED16 MED17 MED23 MED24 MED30 MED7 MEF2A MEF2C MEGF8 MEMO1 MEPCE MESD METTL13 METTL14 METTL15 METTL3 MGA MGST3 MIA2 MIA3 MICALL2 MICOS13 MICU2 MIER1 MIF MINDY2 MINK1 MISO1 MKI67 MKLN1 MLEC MLF2 MMAB MNAT1 MOGS MON1B MON2 MORF4L1 MORF4L2 MOV10 MPC1 MPDZ MPG MPHOSPH10 MPI MPP1 MPRIP MPST MRM3 MRPL1 MRPL10 MRPL12 MRPL23 MRPL24 MRPL28 MRPL3 MRPL37 MRPL38 MRPL39 MRPL4 MRPL44 MRPL46 MRPL52 MRPS16 MRPS18A MRPS18B MRPS2 MRPS22 MRPS35 MRPS5 MRPS9 MRTFB MRTO4 MSH2 MSH6 MSI1 MSN MSTO1 MT-CO1 MT-CO2 MTA1 MTA3 MTAP MTCH1 MTCH2 MTHFD1 MTHFD1L MTHFD2 MTMR1 MTMR14 MTOR MTPN MTR MTREX MTRFR MTSS2 MTX1 MTX2 MYADM MYBBP1A MYCBP MYCBP2 MYEF2 MYG1 MYH10 MYH9 MYL6 MYL6B MYO5A MYO9B N4BP1 NAA10 NAA15 NACA NAE1 NAF1 NANP NANS NAP1L1 NAP1L4 NAPG NARS1 NARS2 NASP NAT10 NAXE NCAM1 NCAPD2 NCAPD3 NCAPG NCAPH NCAPH2 NCBP1 NCBP3 NCKAP1 NCOA1 NCOA5 NCOA6 NCOR1 NCOR2 NCSTN NDC1 NDRG1 NDRG3 NDUFA3 NDUFA8 NDUFA9 NDUFAF1 NDUFB11 NDUFB5 NDUFB6 NDUFB7 NDUFB8 NDUFB9 NDUFS1 NDUFS2 NDUFS3 NDUFS4 NDUFS8 NDUFV2 NECTIN1 NEDD1 NEDD4L NEFL NEK7 NENF NEURL4 NF1 NFATC4 NFKB2 NFS1 NFYA NHERF1 NHLRC2 NHP2 NHSL1 NIBAN2 NIF3L1 NIP7 NIPBL NIPSNAP1 NIPSNAP2 NKRF NLE1 NLN NLRP11 NME1 NME2 NME6 NMT1 NMT2 NNT NOA1 NOC4L NOCT NOL10 NOL6 NOL8 NOL9 NONO NOP10 NOP2 NOP56 NOP58 NOPCHAP1 NPC1 NPEPPS NPLOC4 NPM1 NPM3 NR2C2AP NRDC NRIP1 NSD2 NSDHL NSF NSMCE3 NSUN2 NSUN5 NSUN6 NT5C2 NT5C3A NT5DC2 NT5DC3 NUB1 NUBP1 NUBP2 NUCKS1 NUCLEOLIN NUDC NUDCD1 NUDCD3 NUDT16L1 NUDT19 NUMA1 NUP153 NUP155 NUP160 NUP188 NUP205 NUP214 NUP35 NUP50 NUP54 NUP62 NUP88 NUP93 NUP98 NVL NXF1 OAT OCLN OGA OGT ORC2 ORC6 OSBP OSBPL10 OTUB1 OTUD5 OTUD6B OXSR1 P3H1 P3H3 P3H4 P4HA1 P4HB PA2G4 PABPC1 PABPC4 PACS1 PACS2 PAG1 PAICS PAIP1 PAK4 PALM PALM2AKAP2 PANK4 PAPOLA PAPOLG PAPSS1 PAPSS2 PARD3 PARG PARK7 PARP1 PARVA PATL1 PBK PBRM1 PBX2 PC PCBP1 PCBP2 PCDH17 PCGF1 PCM1 PCMT1 PCNA PCNT PCYOX1 PDCD11 PDCD2L PDCL3 PDE4DIP PDHB PDHX PDIA3 PDIA4 PDIA6 PDIK1L PDK2 PDLIM1 PDLIM5 PDPR PDS5A PDXDC1 PDXK PDZD11 PEBP1 PEG10 PELO PELP1 PEPD PET100 PEX13 PEX3 PEX5 PEX6 PFAS PFDN5 PFKL PFKM PGAM1 PGD PGK1 PGM3 PGP PGRMC1 PHACTR4 PHB1 PHB2 PHC2 PHF23 PHF3 PHGDH PHKA1 PHLDA2 PHPT1 PHRF1 PI4K2A PIAS4 PIK3C2A PIK3C3 PIN1 PIN4 PITHD1 PITPNB PITRM1 PJA2 PKM PKNOX1 PKP2 PLAA PLCB3 PLCG1 PLEC PLEKHA7 PLEKHG2 PLIN3 PLOD1 PLOD3 PLPBP PLPP6 PLRG1 PLS1 PLS3 PM20D2 PMPCA PMS1 PMVK PNKP PNMA2 PNN PNPO PNPT1 PODXL POFUT1 POGZ POLA1 POLB POLD1 POLD2 POLD3 POLDIP3 POLG POLR1A POLR1B POLR1C POLR1E POLR1G POLR1H POLR2A POLR2B POLR2F POLR2G POLR2H POLR3A POLR3B POLR3D POLR3E POLRMT POMGNT2 POMT2 POR POU2F1 POU3F2 PPA1 PPA2 PPAN PPIA PPIAL4A PPIB PPIE PPIF PPIL2 PPIL3 PPIL4 PPIP5K2 PPM1G PPME1 PPP1R11 PPP1R12C PPP1R14B PPP1R8 PPP1R9B PPP2R1A PPP2R2A PPP2R2D PPP2R5A PPP2R5D PPP3CA PPP4R1 PPP4R2 PPP6R1 PPP6R2 PPP6R3 PPT1 PQBP1 PRAF2 PRC1 PRCP PRDX1 PRDX3 PRDX4 PRDX6 PREP PREPL PRKAR1A PRKCI PRKCSH PRKCZ PRKDC PRMT1 PRMT2IP PRMT5 PRP4K PRPF19 PRPF3 PRPF31 PRPF38B PRPF6 PRPF8 PRPS2 PRPSAP1 PRPSAP2 PRR12 PRRC1 PRRC2A PRRC2B PRRC2C PSAT1 PSMA1 PSMA3 PSMA4 PSMA5 PSMB1 PSMB2 PSMB4 PSMB6 PSMC2 PSMC3 PSMC5 PSMC6 PSMD1 PSMD10 PSMD14 PSMD2 PSMD3 PSMD4 PSMD5 PSMD9 PSME3 PSMF1 PSPC1 PTBP1 PTBP2 PTCD3 PTEN PTGES2 PTGES3 PTGR1 PTGR3 PTK2 PTK7 PTPA PTPN1 PTPN11 PTPN13 PTPN14 PTPN23 PTPRD PTPRF PUDP PUF60 PUM1 PUM3 PXN PYCR1 PYCR2 PYGB PYGL QRSL1 QSER1 QSOX2 QTRT1 R3HCC1L RAB11FIP1 RAB11FIP5 RAB14 RAB1B RABEPK RABGEF1 RABIF RAC1 RAC3 RACGAP1 RACK1 RAD21 RAD23A RAD51 RAD54L2 RAE1 RAN RANBP1 RANBP10 RANBP2 RANBP6 RANBP9 RANGAP1 RAP1B RAP1GDS1 RAP2B RAP2C RARS1 RASA1 RASAL2 RASSF7 RAVER1 RAVER2 RB1CC1 RBBP4 RBBP7 RBBP8 RBM17 RBM25 RBM3 RBM33 RBM39 RBM4 RBM42 RBM6 RCC2 REL REPS2 RERE REXO4 RFC1 RFC2 RFC5 RFTN1 RHOT1 RIC1 RIC8A RICTOR RIF1 RIMOC1 RIPK2 RLIG1 RMDN3 RMI2 RNASEH2C RNF113A RNF123 RNF213 RNF25 RNH1 RNPS1 RO60 ROCK2 ROMO1 RPA1 RPA2 RPA3 RPAP1 RPE RPL10 RPL11 RPL12 RPL13 RPL17 RPL19 RPL22 RPL23 RPL27 RPL27A RPL3 RPL3L RPL4 RPL5 RPL7L1 RPL8 RPL9 RPLP0 RPLP1 RPN2 RPP25L RPRD1A RPS11 RPS12 RPS14 RPS15 RPS15A RPS17 RPS18 RPS19 RPS2 RPS23 RPS27A RPS3 RPS4X RPS5 RPS8 RPSA RPTOR RRAS2 RRBP1 RREB1 RRM1 RRP12 RRP1B RRS1 RSBN1 RSRC2 RSU1 RTCB RTKN RTL6 RTN3 RTN4 RTRAF RUNDC1 RUVBL1 RUVBL2 RWDD4 RXRA S100A10 SACK1H SAE1 SAMD4B SAMM50 SAP18 SAR1A SARNP SARS2 SART1 SATB1 SATB2 SBF1 SBNO1 SCAF1 SCAF4 SCARB2 SCFD1 SCLY SCMH1 SCML2 SCNM1 SCO1 SCP2 SCRIB SCRN1 SDAD1 SDF2L1 SDHA SDHB SDK1 SDSL SEC16A SEC22B SEC23A SEC23B SEC23IP SEC24C SEC24D SEC31A SEC61A1 SEH1L SEL1L SENP3 SENP8 SEPHS1 SERPINB9 SERPINH1 SET SETDB1 SETMAR SF1 SF3A1 SF3A2 SF3A3 SF3B1 SF3B2 SF3B3 SF3B4 SF3B5 SFPQ SFSWAP SFXN1 SH3BP1 SHCBP1 SHKBP1 SHMT1 SHMT2 SHOC2 SIN3A SIPA1L2 SKIC2 SKIC8 SLAIN1 SLC11A2 SLC12A2 SLC12A6 SLC25A1 SLC25A12 SLC25A13 SLC25A15 SLC25A16 SLC25A22 SLC25A24 SLC25A3 SLC25A33 SLC27A2 SLC31A1 SLC35A3 SLC38A10 SLC5A3 SLC7A6 SLFN11 SLIT2 SLK SLU7 SMAP2 SMARCA4 SMARCA5 SMARCAD1 SMARCC1 SMARCC2 SMARCD1 SMARCE1 SMC1A SMC2 SMC3 SMC4 SMCHD1 SMG1 SMG5 SMG8 SMG9 SMNDC1 SMPD4 SMTN SMU1 SNAPC4 SND1 SNIP1 SNRNP200 SNRNP70 SNRPA SNRPB2 SNRPD1 SNRPD2 SNRPF SNW1 SNX1 SNX17 SNX25 SNX27 SNX9 SOAT1 SORD SORT1 SOS1 SPAG9 SPATS2L SPEN SPINDOC SPTAN1 SPTBN1 SPTLC2 SPTY2D1 SQLE SRA1 SRC SRCIN1 SREK1 SRI SRM SRP54 SRP72 SRPK1 SRPK2 SRPRA SRRD SRRM2 SRRT SRSF1 SRSF11 SRSF3 SSB SSH2 SSRP1 ST13 ST3GAL4 STAG1 STAG2 STAM STAM2 STAMBP STARD7 STAT3 STAU1 STIP1 STK10 STK11IP STK17B STK26 STK3 STK38L STK4 STOML2 STRAP STRBP STRIP1 STRN STS STT3A STUB1 STX12 STXBP1 STXBP2 STXBP4 SUB1 SUCLA2 SUCLG1 SUDS3 SUGP2 SULT1A1 SUPT16H SUPT5H SUPT6H SUZ12 SVIL SYK SYMPK SYNCRIP SYNE2 SYNJ2 SYNRG SYPL1 TAB1 TAB3 TACC3 TAF1 TAF6 TAF7 TAF9B TAGLN2 TAOK2 TAP1 TAP2 TARDBP TARS1 TARS3 TBC1D10B TBC1D15 TBC1D22A TBC1D4 TBC1D5 TBCD TBCE TBCEL TBL1XR1 TBL3 TCAF1 TCEA1 TCF20 TCOF1 TCP1 TCP11L1 TDRD7 TEN1 TENT4B TERF1 TES TEX2 TEX264 TFAM TFB2M TFCP2 TFIP11 TFRC TGFBRAP1 THOC1 THOC5 THRAP3 THUMPD1 TIMCC TIMM10 TIPRL TJP1 TK1 TKFC TKT TLE3 TLK1 TLN1 TM9SF2 TM9SF3 TMED4 TMEM109 TMEM14C TMEM165 TMEM209 TMEM263 TMEM268 TMEM43 TMEM87A TMPO TMPPE TMSB4X TNIK TNPO1 TNPO2 TNPO3 TNRC6B TNS3 TOM1 TOM1L2 TOMM34 TOMM40 TOMM70 TONSL TOP2A TOP2B TOP3A TOP3B TOPORS TOR1AIP1 TOR2A TP53BP1 TP53BP2 TPI1 TPP2 TPR TPT1 TRA2A TRA2B TRABD TRAF7 TRAP1 TRAPPC11 TRAPPC12 TRIM24 TRIM27 TRIM28 TRIM33 TRIM4 TRIM41 TRIP6 TRIR TRMO TRMT1 TRMT10C TRMT1L TRMT6 TRPT1 TRRAP TSC2 TSEN54 TSFM TSLIG3B TSNAX TSPYL1 TSPYL2 TSR1 TST TTC1 TTC19 TTC28 TTC33 TTC38 TTK TTLL12 TUBA1C TUBB TUBB2A TUBB3 TUBB4A TUBB6 TUBB8 TUBG1 TUBGCP6 TUFM TULP4 TXLNA TXLNG TXNDC12 TXNDC5 TXNL1 TXNRD2 TYMS TYSND1 U2AF1 U2AF2 U2SURP UAP1 UBA1 UBA2 UBA6 UBAP2 UBAP2L UBASH3B UBE2C UBE2K UBE2L3 UBE2N UBE2O UBE2Z UBE4A UBFD1 UBL3 UBL4A UBLCP1 UBP1 UBQLN1 UBQLN2 UBQLN4 UBR2 UBR4 UBR5 UBR7 UBXN1 UCHL1 UFC1 UGGT1 UGGT2 UGP2 UGT8 UHRF1 ULK3 UMPS UNC45A UPF2 UQCC2 UQCRC1 UQCRC2 URB1 URGCP UROD USE1 USO1 USP13 USP14 USP15 USP24 USP39 USP42 USP47 USP5 USP7 USP9X UTP18 UTP20 UTP25 UTP4 VAC14 VAMP7 VAPA VARS1 VARS2 VASP VAT1 VBP1 VCL VCP VCPIP1 VDAC2 VGLL4 VIRMA VPS13C VPS26A VPS28 VPS33A VPS35 VPS39 VPS45 VPS53 VRK3 VWA8 WARS1 WARS2 WASF1 WASHC3 WASL WBP11 WBP2 WDHD1 WDR12 WDR18 WDR24 WDR26 WDR3 WDR33 WDR36 WDR44 WDR46 WDR48 WDR77 WDR81 WIPI2 WNK1 WRAP53 WRNIP1 WWC1 XAB2 XPC XPNPEP1 XPO1 XPO5 XRCC5 XRCC6 XRN2 YAP1 YARS1 YBX1 YBX3 YES1 YIF1B YKT6 YTHDC2 YTHDF2 YWHAE YWHAG YWHAH ZBED4 ZC3H14 ZC3H3 ZC3H7A ZC3HAV1 ZC3HC1 ZCCHC8 ZEB2 ZFAND5 ZFC3H1 ZFHX2 ZFPM2 ZFR ZFYVE16 ZHX1 ZIC5 ZMPSTE24 ZMYM2 ZMYND11 ZMYND8 ZNF148 ZNF189 ZNF205 ZNF207 ZNF250 ZNF281 ZNF296 ZNF318 ZNF324B ZNF326 ZNF346 ZNF384 ZNF444 ZNF512 ZNF579 ZNF581 ZNF598 ZNF608 ZNF609 ZNF638 ZNF668 ZNF70 ZNF787 ZNF8 ZNHIT2 ZNRD2 ZPR1 ZSCAN18 ZW10 ZYG11B ZZEF1

Column: elife-108128-supp1.xlsx-RCC4-Gene_names; elife-108128-supp1.xlsx-RCC4-Gene_names
Genes (1387): AAK1 AAR2 AARS1 ABCB1 ABCC4 ABCF1 ABCF2 ABHD14B ABL1 ABTB3 ACAA1 ACACA ACADM ACAT1 ACAT2 ACIN1 ACLY ACO1 ACO2 ACOT6 ACOT7 ACP1 ACSL3 ACSL4 ACTBL2 ACTG2 ACTL6A ACTN1 ACTN4 ACTR10 ACTR1A ACTR2 ACTR3 ADAR ADD3 ADH5 ADK ADSS2 AFDN AFF1 AGFG1 AGK AGPS AHCY AHNAK AHNAK2 AIFM1 AIMP1 AK2 AKAP11 AKAP12 AKR1A1 AKR1B1 AKT1S1 ALCAM ALDH16A1 ALDH18A1 ALDH1A1 ALDH1B1 ALDH7A1 ALDOA ALDOC ALG9 ALKBH5 AMBRA1 AMPH ANKFY1 ANKRD17 ANO10 ANXA2 AP1M1 AP2A1 AP2B1 AP3B1 AP3D1 AP3M1 APEX1 APOL2 APPL1 APRT AQR ARCN1 ARFGAP1 ARFIP1 ARHGAP1 ARHGAP29 ARHGAP5 ARHGEF1 ARHGEF10 ARHGEF2 ARHGEF7 ARID1A ARID1B ARID2 ARL6IP5 ARMCX3 ARNT ARPC1B ARPC2 ARPC3 ARPC5 ARPP19 ARSB ASB9 ASH1L ASNS ASPH ASS1 ATAD2 ATG13 ATIC ATOX1 ATP1A1 ATP1B3 ATP5F1A ATP5MF ATP5PD ATP6AP1 ATP6V0C ATP6V1A ATP6V1B2 ATXN10 ATXN2L BABAM1 BAG3 BAG6 BANF1 BAX BAZ1A BCAP31 BCAR1 BCAS3 BCL10 BCL11B BCL2L13 BID BIN1 BIRC6 BLVRA BLVRB BMP2K BMS1 BNIP3 BOP1 BORCS6 BORCS8 BPHL BPNT2 BRD4 BRIX1 C1QBP C1QL1 C2CD2 C9orf78 CAD CADM1 CALD1 CALR CALU CAND1 CANX CAP1 CAPG CAPN2 CAPRIN1 CAPS CAPZB CARM1 CASC3 CASP3 CAST CASZ1 CBR3 CBX3 CBX5 CC2D1B CCAR1 CCAR2 CCDC47 CCDC50 CCDC6 CCDC82 CCNK CCT2 CCT3 CCT4 CCT5 CCT7 CCT8 CD276 CD2BP2 CD44 CDC40 CDC5L CDC73 CDCP1 CDH2 CDK1 CDK2 CDK5 CDK5RAP3 CDK6 CDK8 CDV3 CELF1 CEP170 CERT1 CHAF1B CHD4 CHM CHORDC1 CHST3 CLASP1 CLASP2 CLIC1 CLIC4 CLPTM1 CLTC CLTCL1 CLUH CNDP2 CNIH1 CNIH4 CNN1 CNN2 CNN3 CNOT1 CNP CNPY3 COBLL1 COG1 COL12A1 COL18A1 COL1A1 COL2A1 COL4A1 COL4A2 COL5A1 COL6A1 COL6A2 COL7A1 COLGALT1 COMT COMTD1 COPA COPE COPG1 COPS2 COPS6 CORO1B CORO1C COX4I1 CPNE1 CPNE2 CPSF1 CPSF2 CPSF3 CPT2 CREB1 CRKL CRTAP CRYBG3 CRYZ CS CSDE1 CSE1L CSNK1D CSNK2B CSRP1 CSTB CSTF2 CTCF CTHRC1 CTNNA1 CTNNB1 CTNND1 CTPS1 CTSA CTSD CTTN CUL2 CUL4B CUTA CYB5R3 CYB5R4 CYC1 CYP1B1 CYP20A1 DAG1 DAP DAXX DAZAP1 DBI DBN1 DBNL DCAF13 DCTN1 DCTN4 DCTPP1 DDB1 DDX1 DDX17 DDX39A DDX41 DDX42 DDX5 DDX56 DDX6 DDX60L DEK DENND1A DENND4B DERA DGLUCY DHCR24 DHX9 DIAPH1 DIDO1 DKC1 DLAT DLD DNAJA1 DNAJB11 DNAJC10 DNM1L DNM2 DNMT1 DNTTIP2 DPY19L4 DPYSL2 DPYSL3 DSCC1 DSG2 DST DSTN DTD1 DTX3L DUSP7 DUT DYNC1H1 DYNC1I2 DYNC1LI2 DYSF EBP ECH1 ECM1 EDC4 EEF1A1 EEF1A2 EEF1B2 EEF1D EEF1G EEF2 EFTUD2 EGFR EHBP1L1 EHD1 EHD2 EHD4 EIF2A EIF2B1 EIF2B5 EIF2S2 EIF3A EIF3B EIF3D EIF3G EIF3I EIF4A1 EIF4B EIF4EBP1 EIF4G1 EIF4G2 EIF5B ELAVL1 ELOB ELOVL5 EML4 ENAH ENO1 ENO3 ENPP4 EPAS1 EPHX1 EPRS1 EPS15L1 EPS8L2 ERAP1 ERBIN ERC1 ERCC6 ERGIC1 ERLIN2 ERO1A ERP29 ERP44 ESF1 ESYT1 ESYT2 ETHE1 EWSR1 EXOC1 EXOSC3 EZR F11R F3 FAF1 FAM120A FAM120B FAM120C FAM89B FARP1 FARSA FAS FASN FASTKD4 FASTKD5 FAT1 FBL FBXL19 FBXO7 FDXR FEN1 FERMT2 FH FHOD1 FKBP10 FKBP4 FKBP9 FLII FLNA FLNB FLNC FMNL2 FN1 FRYL FSCN1 FTO FTSJ3 FUBP1 FUBP3 FUS FXR1 G6PD GAA GAB3 GALNT10 GALNT2 GALNT7 GANAB GAPDH GART GATAD2B GATB GBE1 GCDH GCN1 GDI1 GDI2 GFM1 GFUS GIPC1 GLB1 GLDC GLIPR1 GLOD4 GLS GLYR1 GMFB GMFG GNB2 GNE GNL3 GNS GOLGA5 GOLGB1 GOLM2 GOPC GOT2 GPD2 GPI GPRC5A GPRIN1 GPT2 GPX1 GPX8 GRWD1 GSDME GSPT1 GSR GSTK1 GSTP1 GTF3C4 GTPBP4 GULP1 H1-10 H6PD HABP4 HACL2 HADHA HAGH HARS1 HCCS HCFC1 HDAC1 HDAC2 HDAC4 HDGF HDHD5 HDLBP HEATR1 HEBP1 HECTD1 HIBADH HK1 HLA-A HMBS HMOX1 HMOX2 HNRNPA1 HNRNPA2B1 HNRNPA3 HNRNPAB HNRNPC HNRNPD HNRNPDL HNRNPH2 HNRNPH3 HNRNPK HNRNPL HNRNPM HNRNPR HNRNPU HNRNPUL2 HOMER3 HP1BP3 HPCAL1 HPRT1 HSD17B10 HSD17B4 HSF1 HSP90AA1 HSP90AB1 HSP90B1 HSPA2 HSPA4 HSPA5 HSPA8 HSPA9 HSPB1 HSPB8 HSPD1 HSPH1 HUWE1 HYOU1 IAH1 IARS1 IARS2 ICA1L ICAM1 IFITM3 IGF1R IGFBP7 IK IL17RA IL6ST ILF3 ILK IMMT IMPA1 INPP4B INPPL1 INTS10 INTS13 IPMK IPO5 IPO7 IPO9 IQGAP1 IRAK1 IREB2 IRS2 ISOC2 IST1 ITGA3 ITGA5 ITGAV ITGB1 ITGB3 JCAD JMJD6 JUP KANK2 KARS1 KATNAL1 KATNB1 KCMF1 KDM1A KEAP1 KHDRBS1 KHSRP KIAA1671 KIF20B KIF23 KIRREL1 KPNB1 KRAS L1CAM LACTB LAMB1 LAMC1 LAP3 LAPTM4A LAPTM4B LARP1 LARP4B LARS1 LAS1L LASP1 LCP1 LDHA LDHB LETM1 LGALS1 LIMA1 LLGL1 LMAN1 LMAN2 LMCD1 LMF2 LMNA LMNB1 LMNB2 LMO7 LNPEP LOXL2 LPP LRP1 LRPAP1 LRPPRC LRRC40 LRRC8D LRRFIP1 LSM14B LSM2 LTA4H LYPLA2 MACF1 MACROH2A1 MAN1B1 MAP1B MAP2K3 MAP2K4 MAP3K4 MAP4 MAP7D1 MAPK1 MAPK12 MAPK3 MAPKAPK2 MARCKS MASTL MATR3 MAVS MBNL3 MBOAT7 MCCC1 MCCC2 MCFD2 MCM2 MCM3 MCM3AP MCM4 MCM5 MCM7 MCOLN1 MCTS1 MDC1 MDH2 ME2 MEAK7 MED1 MED7 MEF2D MEPCE MET METAP1 METTL1 METTL13 MFN2 MGST3 MICAL1 MICAL3 MICU2 MIF MINK1 MITF MKI67 MLEC MLLT6 MMP14 MNAT1 MOGS MON1B MPG MPHOSPH10 MPI MPRIP MPST MRM1 MRPL12 MRPL44 MRPS18B MRPS2 MRPS35 MRTFB MRTO4 MSH6 MSN MT-CO1 MT-CO2 MT-ND1 MT1E MT1X MT2A MTAP MTCH2 MTCL1 MTHFD1 MTMR1 MTNAP1 MTOR MTPN MTREX MTX2 MVB12A MVP MYADM MYBBP1A MYH10 MYH9 MYL6 MYL9 MYLK MYO1C MYO6 MYO9B MYOF NAA10 NAA15 NAGK NANP NANS NAP1L1 NARS1 NCAPH NCKAP1 NCOA5 NCSTN NDRG1 NDUFA3 NDUFAF6 NDUFB11 NDUFS1 NEDD1 NEDD4L NEK6 NEK9 NENF NEU1 NFKB2 NFYA NHEJ1 NHP2 NHSL3 NIBAN2 NID1 NIPBL NIT2 NKRF NLE1 NME1 NME7 NMRAL1 NNMT NNT NOC4L NOL6 NONO NOP10 NOP2 NOP56 NOP58 NPC1 NPEPPS NPM1 NPM3 NPTN NRDC NRIP1 NSDHL NUB1 NUDC NUDT19 NUDT2 NUMB NUP153 NUP155 NUP210 NUP214 NUP50 NUP62 NUP88 NVL OAT OGA OGDH OGFOD1 OGFOD2 OGT ORC4 OSBPL10 OTUB1 OTULIN P3H1 P3H2 P4HA1 P4HA2 P4HB PA2G4 PABPC1 PACS1 PACSIN2 PAFAH1B1 PAFAH1B2 PAFAH1B3 PAG1 PAICS PAK1 PALLD PALM2AKAP2 PALS1 PAPLN PAPOLA PAPOLG PAPSS2 PARD3 PARK7 PARP1 PARP16 PARVA PBXIP1 PCBP1 PCBP2 PCF11 PCM1 PCMT1 PCNA PCSK1N PCYOX1 PDCD10 PDCD11 PDCD6 PDCD6IP PDE12 PDHB PDHX PDIA3 PDIA4 PDIA6 PDLIM1 PDLIM5 PDLIM7 PDP1 PDPR PDS5A PDXK PEBP1 PEG10 PELO PELP1 PEPD PES1 PFAS PFDN5 PFKM PFKP PFN1 PGAM1 PGAM5 PGAP4 PGD PGK1 PGM3 PGP PHACTR4 PHB1 PHB2 PHF23 PHF3 PHIP PHLDA2 PHLDB2 PICALM PIGK PIK3C3 PIN4 PITPNB PITRM1 PKM PLBD2 PLCB3 PLCG1 PLEC PLEKHA2 PLEKHA5 PLEKHA7 PLEKHG4 PLIN3 PLOD2 PLPP6 PLS3 PLXNB2 PM20D2 PNPLA6 PNPO POFUT1 POGLUT2 POGLUT3 POLD3 POLR1A POLR1G POLR2B POLR2K POR POTEF POU2F1 PPA1 PPFIBP1 PPIA PPIL1 PPM1G PPME1 PPP1CA PPP1CB PPP1R12C PPP1R13L PPP1R7 PPP2R1A PPP2R3A PPP5C PPP6R3 PRAF2 PRDX1 PRDX3 PRDX4 PRDX6 PRKAR1A PRKCI PRKCSH PRKDC PRMT1 PRP4K PRPF18 PRPF8 PRPS1 PRPS2 PRRC2A PRRC2C PSAT1 PSMA1 PSMA2 PSMA5 PSMB5 PSMC2 PSMC3 PSMC4 PSMC5 PSMD1 PSMD10 PSMD14 PSMD3 PSMD6 PSME1 PSME2 PSPC1 PTBP1 PTGES2 PTPA PTPN1 PTPN13 PTPN14 PTPN23 PTPRD PUF60 PWP2 PWWP2A PXN PYCR2 PYGB PYGL QDPR QKI QPCTL RAB11FIP1 RAB11FIP5 RAB3B RAC1 RACGAP1 RACK1 RAD23A RAD23B RAE1 RAI1 RALY RAN RANBP1 RANBP10 RANBP2 RANBP9 RANGAP1 RAP1B RAP2B RAP2C RASA1 RB1 RBBP4 RBBP9 RBM15 RBM17 RBM25 RBM3 RBM39 RBM4 RBMS3 RCN1 RECQL5 RELCH REPIN1 RETREG2 RHBDD1 RIC8A RLF RNF114 RNF167 RNF169 RNLS RNPS1 ROCK1 ROCK2 ROR2 RPA2 RPF2 RPL10 RPL11 RPL12 RPL13 RPL17 RPL27 RPL27A RPL4 RPL5 RPL8 RPL9 RPLP0 RPLP1 RPN2 RPP25L RPRD2 RPS12 RPS14 RPS15 RPS17 RPS18 RPS2 RPS23 RPS27 RPS27A RPS3 RPS4X RPS8 RPSA RPUSD1 RRAGC RRAS2 RRBP1 RRM1 RRP1 RRP12 RRP1B RRS1 RSRC1 RSRC2 RSU1 RTCB RTN4 RUNX2 RUVBL1 RWDD4 S100A10 S100A6 SAE1 SAMD1 SAMM50 SAR1A SARNP SART1 SCAF1 SCAF4 SCAMP1 SCAPER SCARB2 SCFD1 SCO1 SDAD1 SDC2 SDCBP SDHA SDHB SEC16A SEC23A SEC23B SEC23IP SEC24A SEC24D SEC31A SEC63 SECISBP2 SEH1L SEMA7A SENP3 SEPHS1 SERPINB1 SERPINB6 SERPINH1 SET SETDB1 SF3A2 SF3A3 SF3B1 SF3B2 SF3B4 SFPQ SH3KBP1 SH3RF1 SHC1 SHKBP1 SHMT2 SKP1 SLC25A1 SLC25A24 SLC38A10 SLC3A2 SLC7A6 SLK SMARCA4 SMARCE1 SMC3 SMC4 SMG8 SMG9 SMNDC1 SMS SMTN SNAP29 SNRPA SNRPB2 SNRPF SNW1 SNX19 SNX9 SOD2 SON SORD SPAG9 SPATS2L SPINDOC SPTBN1 SPTBN2 SQOR SQSTM1 SRA1 SREK1 SRGAP1 SRGAP2 SRP72 SRP9 SRPK1 SRRM2 SRRT SRSF11 SRSF2 SRSF7 STAT1 STAT2 STAU1 STIL STIP1 STK26 STK38 STMN1 STOML2 STRADA STT3B STUB1 STX12 STX3 STXBP2 SUB1 SUDS3 SUGP2 SULT1C4 SUN2 SUPT5H SUPT7L SVIL SYNCRIP SYNE2 SYNJ2 SYNM TACC3 TAF9B TAGLN TAGLN2 TBC1D10B TBC1D15 TBL1X TCAF1 TCF20 TCOF1 TECPR2 TES TEX264 TFRC TGM2 TGOLN2 THBS1 THOC3 THRAP3 TIPRL TJP1 TK1 TKT TLN1 TLN2 TM9SF2 TM9SF3 TM9SF4 TMED8 TMEM109 TMEM115 TMEM237 TMEM263 TMEM43 TMEM87A TMPO TMSB10 TMSB4X TMX3 TNPO1 TNPO2 TNS1 TNS3 TOLLIP TOM1 TOM1L2 TOMM34 TOMM40 TOMM70 TOP2A TOP3B TOR1AIP1 TP53BP1 TP53BP2 TPI1 TPP1 TPP2 TPT1 TRA2A TRA2B TRAF3IP2 TRAP1 TRIM28 TRIO TRIP10 TRIP6 TRRAP TSFM TSLIG3B TSPO TSR1 TST TUBA1C TUBA4A TUBA8 TUBB3 TUBB6 TUBB8 TUBG1 TUFM TXLNA TXN TXNDC5 TXNIP TXNL1 U2AF1 U2AF2 U2SURP UBA1 UBA2 UBAP2L UBASH3B UBE2I UBE2L3 UBE2Z UBQLN1 UBQLN2 UBQLN4 UBTD1 UGP2 UGT1A9 UHRF1 UMPS UNC45A UPF1 URGCP UROD USE1 USO1 USP14 USP24 USP28 USP42 USP5 USP9X UTP4 VAMP7 VARS1 VARS2 VASP VAT1 VCL VCP VCPKMT VDAC2 VIM VIRMA VPS35 WARS2 WBP11 WDR26 WDR3 WDR43 WDR48 WDR74 WDR75 WDR82 WRNIP1 WWC1 WWTR1 XPO5 XRCC5 XRCC6 XRN2 YAP1 YARS1 YBX1 YBX3 YDJC YIF1B YWHAH YY1 ZC3H14 ZFR ZMYND11 ZNF114 ZNF207 ZNF281 ZNF326 ZNF462 ZNF579 ZNF638 ZNF827 ZNRD2 ZSCAN29 ZYX ZZZ3
